Paper: PMC6089881
Gene lists read by software from the paper's tables and supplementary files (Rummagene). Names were converted to human gene symbols, whatever the organism studied; row order is not kept.

Column: 41525_2018_61_MOESM1_ESM.xlsx-Supp_Table_4-Gene_panels
Caption: From 20**1**  Supplemental table
Genes (222): AARS1, ACTB, ADRA2A, ADSL, AKT1, AKT2, ALDH7A1, ALG13, ANK3, ARFGEF2, ARHGEF15, ARHGEF9, ARV1, ARX, ATP13A2, ATP1A2, ATP6AP2, BRAT1, CACNA1A, CACNA1B, CACNA1C, CACNA1D, CACNA1G, CACNA1H, CACNA1I, CACNA1S, CACNA2D2, CACNB1, CACNB2, CACNB3, CACNB4, CALM1, CALM2, CALM3, CASK, CDC42, CDK5, CDKL5, CHD2, CHRNA2, CHRNA4, CHRNA7, CHRNB2, CLCN4, CLN3, CLN5, CLN6, CLN8, CNTNAP2, COQ4, CREB1, CRH, CSTB, CTNNA1, CTSD, CTSF, DCX, DEPDC5, DNAJC5, DNM1, DOCK7, DYNC1H1, DYRK1A, EEF1A2, EFHC1, EGFR, EPM2A, ETHE1, FGF12, FGF13, FLNA, FOLR1, FOXG1, FRRS1L, GABBR2, GABRA1, GABRB2, GABRB3, GABRG2, GAMT, GATM, GNAI1, GNAO1, GNAQ, GOSR2, GPHN, GRIA2, GRIN1, GRIN2A, GRIN2B, GRIN2D, GRN, HCN1, HNRNPU, HRAS, HSPA8, IER3IP1, IQSEC2, ITPA, KANSL1, KCNA2, KCNB1, KCNC1, KCND2, KCNH5, KCNJ10, KCNJ12, KCNJ14, KCNJ2, KCNJ3, KCNJ4, KCNJ5, KCNJ6, KCNJ9, KCNN2, KCNQ1, KCNQ2, KCNQ3, KCNQ4, KCNQ5, KCNT1, KCTD7, KRAS, LGI1, MAGI2, MAP2K1, MAP2K2, MAPK1, MAPK14, MAPK3, MAPT, MBD5, MECP2, MEF2C, MFSD8, MTOR, NECAP1, NEDD4L, NEXMIF, NHLRC1, NR2F1, NRAS, NRXN1, PAK1, PCDH19, PIGA, PIGN, PIGO, PIGV, PLCB1, PLD1, PLD2, PNKP, PNPO, POLG, PPT1, PRDM14, PRICKLE1, PRKCA, PRKCB, PRKCD, PRKCG, PRRT2, PURA, RAC1, RAF1, RPS6KA1, RPS6KA2, RPS6KA3, RPS6KA5, SCARB2, SCN1A, SCN1B, SCN2A, SCN2B, SCN3A, SCN3B, SCN4A, SCN4B, SCN5A, SCN7A, SCN8A, SCN9A, SHANK1, SIK1, SLC12A5, SLC13A5, SLC18A3, SLC1A2, SLC1A4, SLC25A22, SLC2A1, SLC35A2, SLC6A1, SLC6A8, SLC9A6, SMC1A, SNAP25, SOS1, SPTAN1, SPTB, SPTBN1, SRC, ST3GAL3, ST3GAL5, STX1A, STX1B, STXBP1, SYN1, SYNGAP1, SZT2, TBC1D24, TBL1XR1, TCF4, TPP1, TSC1, TSC2, UBE3A, VAV2, WDR45, WWOX, ZEB2

Column: 41525_2018_61_MOESM1_ESM.xlsx-Supp_Table_4-Num_genes
Caption: From 20**1**  Supplemental table
Genes (100): ALDH7A1, ARHGEF9, ARX, ATP13A2, ATP1A2, CACNA1A, CASK, CDKL5, CHD2, CHRNA2, CHRNA4, CHRNB2, CLN3, CLN5, CLN6, CLN8, CNTNAP2, CRH, CSTB, CTSD, CTSF, DCX, DEPDC5, DNAJC5, DNM1, DYNC1H1, DYRK1A, EEF1A2, EPM2A, FLNA, FOLR1, FOXG1, GABRA1, GABRB3, GABRG2, GAMT, GATM, GNAO1, GOSR2, GRIN1, GRIN2A, GRIN2B, GRN, HCN1, HNRNPU, IQSEC2, KCNA2, KCNC1, KCNJ10, KCNQ2, KCNQ3, KCNT1, KCTD7, LGI1, MECP2, MEF2C, MFSD8, NEXMIF, NHLRC1, NRXN1, PCDH19, PIGA, PLCB1, PNKP, PNPO, POLG, PPT1, PRICKLE1, PRRT2, PURA, SCARB2, SCN1A, SCN1B, SCN2A, SCN8A, SIK1, SLC13A5, SLC25A22, SLC2A1, SLC35A2, SLC6A1, SLC9A6, SMC1A, SNAP25, SPTAN1, ST3GAL3, STX1B, STXBP1, SYN1, SYNGAP1, SZT2, TBC1D24, TBL1XR1, TCF4, TPP1, TSC1, TSC2, UBE3A, WDR45, ZEB2

Column: 41525_2018_61_MOESM1_ESM.xlsx-Supp_Table_4-Reference
Caption: From 20**1**  Supplemental table
Genes (86): ADSL, ALDH7A1, ALG13, ARHGEF9, ARX, ATP1A2, ATP6AP2, CACNA1A, CDKL5, CHD2, CHRNA2, CHRNA4, CHRNA7, CHRNB2, CLN3, CLN5, CLN6, CLN8, CNTNAP2, CSTB, CTSD, DNAJC5, DNM1, DYRK1A, EEF1A2, EPM2A, FOLR1, FOXG1, GABRA1, GABRB2, GABRB3, GABRG2, GAMT, GATM, GOSR2, GRIN1, GRIN2A, GRIN2B, IQSEC2, KANSL1, KCNB1, KCNJ10, KCNQ2, KCNQ3, KCNT1, KCTD7, LGI1, MAGI2, MBD5, MECP2, MEF2C, MFSD8, NHLRC1, NR2F1, NRXN1, PCDH19, PIGA, PIGO, PIGV, PNKP, PNPO, POLG, PPT1, PRICKLE1, PRRT2, SCARB2, SCN1A, SCN1B, SCN2A, SCN8A, SLC13A5, SLC25A22, SLC2A1, SLC6A8, SLC9A6, SPTAN1, STXBP1, TBC1D24, TCF4, TPP1, TSC1, TSC2, UBE3A, WDR45, WWOX, ZEB2

Column: 41525_2018_61_MOESM1_ESM.xlsx-Supp_Table_4-Unnamed_3
Caption: From 20**1**  Supplemental table
Genes (49): ALDH7A1, ARHGEF9, ARX, BRAT1, CACNA2D2, CASK, CDKL5, CHD2, DNM1, EEF1A2, FOLR1, FRRS1L, GABRA1, GABRB3, GNAO1, GRIN1, GRIN2B, HCN1, HNRNPU, IER3IP1, KCNA2, KCNB1, KCNQ2, KCNQ3, KCNT1, PCDH19, PIGA, PIGN, PIGO, PLCB1, PNKP, PNPO, PURA, SCN1A, SCN2A, SCN8A, SCN9A, SLC13A5, SLC25A22, SLC2A1, SLC35A2, SLC6A1, SMC1A, SPTAN1, STXBP1, SYNGAP1, SZT2, TBC1D24, WWOX

Column: 41525_2018_61_MOESM1_ESM.xlsx-Supp_Table_4-Unnamed_4
Caption: From 20**1**  Supplemental table
Genes (14): ARHGEF15, CLCN4, COQ4, DOCK7, GABBR2, GPHN, KCNH5, MTOR, NECAP1, NEDD4L, SCN1B, SIK1, SLC12A5, ST3GAL3

Column: 41525_2018_61_MOESM1_ESM.xlsx-Supp_Table_4-Unnamed_5
Caption: From 20**1**  Supplemental table
Genes (59): AARS1, ALDH7A1, ALG13, ARFGEF2, ARHGEF15, ARHGEF9, ARV1, ARX, BRAT1, CACNA1A, CACNA2D2, CASK, CDKL5, CHD2, CLCN4, DNM1, DOCK7, EEF1A2, EFHC1, ETHE1, FGF12, FRRS1L, GABRA1, GABRB3, GNAO1, GRIN2A, GRIN2B, HCN1, ITPA, KCNA2, KCNB1, KCNH5, KCNQ2, KCNT1, NECAP1, PCDH19, PLCB1, PNKP, PNPO, POLG, SCN1A, SCN2A, SCN8A, SIK1, SLC12A5, SLC13A5, SLC1A2, SLC1A4, SLC25A22, SLC2A1, SPTAN1, ST3GAL3, ST3GAL5, STXBP1, SYNGAP1, SZT2, TBC1D24, WDR45, WWOX

Column: 41525_2018_61_MOESM1_ESM.xlsx-Supp_Table_4-Unnamed_6
Caption: From 20**1**  Supplemental table
Genes (100): ACTB, ADRA2A, AKT1, AKT2, ANK3, ARHGEF9, ARX, CACNA1A, CACNA1B, CACNA1C, CACNA1D, CACNA1G, CACNA1H, CACNA1I, CACNA1S, CACNA2D2, CACNB1, CACNB2, CACNB3, CACNB4, CALM1, CALM2, CALM3, CDC42, CDK5, CREB1, CTNNA1, EGFR, FGF13, GNAI1, GNAO1, GNAQ, GRIA2, GRIN1, GRIN2D, HRAS, HSPA8, KCNB1, KCND2, KCNJ12, KCNJ14, KCNJ2, KCNJ3, KCNJ4, KCNJ5, KCNJ6, KCNJ9, KCNN2, KCNQ1, KCNQ2, KCNQ3, KCNQ4, KCNQ5, KRAS, MAP2K1, MAP2K2, MAPK1, MAPK14, MAPK3, MAPT, NRAS, PAK1, PLCB1, PLD1, PLD2, PRDM14, PRKCA, PRKCB, PRKCD, PRKCG, RAC1, RAF1, RPS6KA1, RPS6KA2, RPS6KA3, RPS6KA5, SCN1A, SCN1B, SCN2A, SCN2B, SCN3A, SCN3B, SCN4A, SCN4B, SCN5A, SCN7A, SCN8A, SCN9A, SHANK1, SLC18A3, SLC25A22, SOS1, SPTAN1, SPTB, SPTBN1, SRC, STX1A, STXBP1, SZT2, VAV2

Column: 41525_2018_61_MOESM1_ESM.xlsx-Supp_Table_5-Unnamed_1
Caption: From 20**1**  Supplemental table
Genes (10): CAMK2G, CDKL5, DEAF1, EEF1A2, KCNQ2, PIGA, SCN1A, SCN2A, SCN8A, STXBP1

Column: 41525_2018_61_MOESM1_ESM.xlsx-Supp_Table_6-Unnamed_1
Caption: From 20**1**  Supplemental table
Genes (9): CAMK2G, CDKL5, EEF1A2, KCNQ2, PIGA, SCN1A, SCN2A, SCN8A, STXBP1
